Paper: PMC12394655 (part 1 of 3)
Gene lists read by software from the paper's tables and supplementary files (Rummagene). Names were converted to human gene symbols, whatever the organism studied; row order is not kept.

Column: 41598_2025_10031_MOESM2_ESM.xlsx-Index-Table
Genes (6): CD82, CRYBG1, DENND2B, MMP11, SDCBP, ST7

Column: 41598_2025_10031_MOESM2_ESM.xlsx-ST2-Protein
Genes (2073): A1BG, AAMDC, AARSD1, ABHD14B, ABO, ACAA1, ACADM, ACADSB, ACAN, ACE, ACE2, ACHE, ACOT13, ACOX1, ACP1, ACP5, ACP6, ACRBP, ACRV1, ACSL1, ACTA2, ACTN2, ACVRL1, ACY1, ACY3, ACYP1, ADA, ADA2, ADAM12, ADAM15, ADAM22, ADAM23, ADAM8, ADAM9, ADAMTS13, ADAMTS15, ADAMTS16, ADAMTS4, ADAMTS8, ADAMTSL2, ADAMTSL4, ADAMTSL5, ADD1, ADGRB3, ADGRD1, ADGRE1, ADGRE2, ADGRE5, ADGRF5, ADGRG1, ADGRG2, ADGRV1, ADH1B, ADH4, ADIPOQ, ADM, AFAP1, AFM, AFP, AGER, AGR2, AGR3, AGRN, AGRP, AGT, AGXT, AHCY, AHNAK, AHNAK2, AHSG, AHSP, AIDA, AIF1, AIF1L, AKR1C4, AKR7L, ALCAM, ALDH1A1, ALDH3A1, ALDH5A1, ALPI, ALPP, AMBN, AMBP, AMIGO2, AMN, AMOT, AMPD3, AMY2A, AMY2B, ANG, ANGPT1, ANGPT2, ANGPTL1, ANGPTL2, ANGPTL3, ANGPTL4, ANGPTL7, ANPEP, ANXA1, ANXA11, ANXA2, ANXA3, ANXA5, AOC1, AOC3, AP1G2, AP2B1, APBB1IP, APCS, APEX1, APLP1, APOA1, APOA2, APOA4, APOBR, APOC1, APOD, APOE, APOF, APOH, APOL1, APOM, APP, APPL2, APRT, ARB2A, AREG, ARF6, ARFIP1, ARG1, ARHGAP1, ARHGAP25, ARHGAP5, ARHGEF10, ARHGEF5, ARL2BP, ARSA, ARSB, ART3, ART5, ASAH1, ASAH2, ASGR1, ASGR2, ASPN, ASPSCR1, ASRGL1, ASS1, ATF2, ATG4A, ATOX1, ATP1B1, ATP5F1D, ATP5IF1, ATP6V1D, ATP6V1G2, ATRAID, ATRN, ATXN10, ATXN3, AXL, AZU1, B2M, B3GNT7, B4GALT1, B4GAT1, BACH1, BAIAP2, BAMBI, BANK1, BATF, BCAM, BCAN, BCAT1, BCHE, BCL2L11, BCL2L15, BDNF, BECN1, BGLAP, BGN, BID, BIN2, BLMH, BLNK, BLVRB, BMP10, BMP4, BMP6, BMPER, BOC, BOLA1, BPIFA2, BPIFB1, BPIFB2, BRAP, BRDT, BRK1, BRSK2, BSG, BST1, BST2, BTC, BTD, BTN1A1, BTN2A1, BTN3A2, C19orf12, C1GALT1C1, C1QA, C1QL2, C1QTNF1, C1QTNF5, C1QTNF6, C1QTNF9, C1R, C1RL, C1S, C1orf116, C1orf56, C2, C2orf69, C3, C4BPB, C5, C6orf58, C7, C8B, C9, C9orf40, CA1, CA11, CA12, CA13, CA14, CA2, CA3, CA4, CA5A, CA6, CA9, CABP2, CACNB1, CACNB3, CACYBP, CALB1, CALCA, CALCB, CALCOCO1, CALCOCO2, CAMKK1, CANT1, CAPG, CAPN3, CAPS, CARHSP1, CASC3, CASP1, CASP10, CASP2, CASP3, CASP4, CASP7, CASP8, CASP9, CAT, CBLIF, CBLN4, CBS, CCDC50, CCDC80, CCER2, CCL11, CCL13, CCL14, CCL15, CCL16, CCL17, CCL18, CCL19, CCL2, CCL20, CCL21, CCL22, CCL23, CCL24, CCL25, CCL26, CCL27, CCL28, CCL3, CCL4, CCL5, CCL7, CCL8, CCN1, CCN2, CCN3, CCN4, CCN5, CCNE1, CCS, CD101, CD109, CD14, CD160, CD163, CD164, CD164L2, CD177, CD1C, CD200, CD200R1, CD207, CD209, CD22, CD226, CD244, CD248, CD27, CD274, CD276, CD28, CD2AP, CD300A, CD300C, CD300E, CD300LF, CD300LG, CD302, CD33, CD34, CD36, CD38, CD4, CD40, CD40LG, CD46, CD48, CD5, CD55, CD58, CD59, CD5L, CD6, CD63, CD69, CD7, CD70, CD72, CD74, CD79B, CD80, CD83, CD84, CD86, CD8A, CD93, CD99, CD99L2, CDA, CDC27, CDCP1, CDH1, CDH15, CDH17, CDH2, CDH23, CDH3, CDH5, CDH6, CDHR1, CDHR2, CDHR5, CDK1, CDK5RAP3, CDKN1A, CDKN2D, CDNF, CDON, CDSN, CEACAM1, CEACAM16, CEACAM19, CEACAM20, CEACAM21, CEACAM5, CEACAM6, CEACAM8, CEBPB, CELA2A, CELA3A, CELSR2, CEMIP2, CEP112, CEP20, CEP85, CERT1, CES1, CES2, CES3, CETN2, CETN3, CFB, CFC1, CFD, CFH, CFHR2, CFHR4, CFHR5, CFI, CFP, CGA, CGREF1, CHAC2, CHAD, CHCHD10, CHCHD6, CHGA, CHGB, CHI3L1, CHIT1, CHL1, CHLSN, CHMP1A, CHMP6, CHRDL1, CHRDL2, CILP, CIRBP, CKAP4, CKB, CLC, CLEC10A, CLEC11A, CLEC12A, CLEC14A, CLEC1A, CLEC1B, CLEC3B, CLEC4A, CLEC4C, CLEC4D, CLEC4G, CLEC4M, CLEC5A, CLEC6A, CLEC7A, CLGN, CLIC5, CLIP2, CLMP, CLPS, CLSPN, CLSTN2, CLSTN3, CLTA, CLU, CLUL1, CMC1, CNDP1, CNPY2, CNPY4, CNTF, CNTN1, CNTN2, CNTN3, CNTN4, CNTN5, CNTNAP2, CNTNAP4, COCH, COL15A1, COL18A1, COL1A1, COL24A1, COL28A1, COL2A1, COL3A1, COL4A1, COL5A1, COL6A3, COL9A1, COLEC12, COMMD1, COMP, COMT, COQ7, CPA1, CPA2, CPA4, CPB1, CPB2, CPE, CPM, CPOX, CPPED1, CPQ, CPVL, CPXM1, CPXM2, CR1, CR2, CRACR2A, CREG1, CRELD1, CRELD2, CRH, CRHBP, CRIM1, CRIP2, CRIPTO, CRISP2, CRISP3, CRLF1, CRNN, CRTAC1, CRTAM, CRTAP, CRYBB1, CRYBB2, CRYGD, CRYM, CRYZL1, CSDE1, CSF1, CSF1R, CSF2, CSF2RB, CSF3, CSF3R, CSNK1D, CSNK2A1, CSPG4, CSRP3, CST1, CST3, CST5, CST6, CST7, CSTB, CTBS, CTHRC1, CTRB1, CTRC, CTRL, CTSB, CTSC, CTSD, CTSE, CTSF, CTSH, CTSL, CTSO, CTSS, CTSV, CTSZ, CUZD1, CX3CL1, CXADR, CXCL1, CXCL10, CXCL11, CXCL12, CXCL13, CXCL14, CXCL16, CXCL17, CXCL3, CXCL5, CXCL6, CXCL8, CXCL9, CYB5R2, CYTL1, DAPK2, DAPP1, DARS1, DBH, DBI, DCBLD2, DCC, DCLRE1C, DCTPP1, DCXR, DDAH1, DDC, DDHD2, DDR1, DDT, DEFB118, DGCR6, DHRS4L2, DIPK2B, DKK1, DKK3, DKK4, DKKL1, DLK1, DLL1, DLL4, DMP1, DNAJA4, DNAJB1, DNAJB14, DNAJB6, DNAJB8, DNAJC21, DNAJC6, DNER, DNM1, DNM3, DNMBP, DNPEP, DNPH1, DOCK9, DOK2, DPEP1, DPEP2, DPP10, DPP4, DPP6, DPP7, DPT, DRAXIN, DRC8, DRG2, DSC2, DSCAM, DSG2, DSG3, DSG4, DTD1, DTX3, DUSP29, DUT, DXO, DYNC1H1, DYNLT1, DYNLT3, EBAG9, ECE1, ECHDC3, ECHS1, ECI2, ECM1, EDA2R, EDAR, EDDM3B, EDIL3, EDN1, EEF1D, EFCAB14, EFEMP1, EFHD1, EFNA1, EFNA4, EFNB2, EGF, EGFL7, EGFLAM, EGFR, EGLN1, EHBP1, EHD3, EIF2AK2, EIF2AK3, EIF4B, EIF4G1, EIF4G3, ELAC1, ELN, ELOA, ENAH, ENDOU, ENG, ENO2, ENO3, ENOX2, ENPEP, ENPP2, ENPP5, ENPP6, ENPP7, ENTPD2, ENTPD5, ENTPD6, ENTR1, EPCAM, EPHA1, EPHA2, EPHA4, EPHB4, EPHB6, EPHX2, EPO, EPPK1, EPS8L2, ERBB2, ERBB3, ERBB4, EREG, ERMAP, ERN1, ERP44, ESAM, ESM1, ESR1, ESYT2, EVI5, EXTL1, EZR, F10, F11, F11R, F12, F13B, F2, F2R, F3, F7, F9, FABP1, FABP2, FABP3, FABP4, FABP5, FABP6, FABP9, FAM13A, FAM171B, FAM20A, FAM3B, FAM3C, FAM3D, FAP, FARSA, FAS, FASLG, FBLN2, FBN2, FBP1, FCAMR, FCAR, FCER1A, FCER2, FCGR2A, FCGR2B, FCGR3B, FCN1, FCN2, FCRL1, FCRL2, FCRL3, FCRL5, FCRL6, FCRLB, FES, FETUB, FGA, FGF19, FGF2, FGF21, FGF23, FGF5, FGFBP1, FGFBP2, FGFBP3, FGFR2, FGFR4, FGL1, FGR, FHIT, FIS1, FKBP14, FKBP1B, FKBP4, FKBP5, FLRT2, FLT1, FLT3, FLT3LG, FLT4, FN1, FNDC1, FNTA, FOLH1, FOLR1, FOLR2, FOLR3, FOSB, FOXO1, FRZB, FSHB, FST, FSTL1, FSTL3, FTCD, FUCA1, FUOM, FURIN, FUS, FUT1, FUT8, FXYD5, GABARAP, GABARAPL1, GAL, GALNT10, GALNT2, GALNT3, GALNT5, GALNT7, GAMT, GAPDH, GART, GAS2, GAS6, GASK1A, GAST, GATD3, GBP1, GBP2, GBP4, GC, GCHFR, GCNT1, GDF15, GDF2, GDNF, GET3, GFAP, GFRA1, GFRA2, GFRA3, GFRAL, GGACT, GGCT, GGH, GGT1, GGT5, GHR, GHRL, GIMAP7, GIMAP8, GIP, GIPC2, GIPC3, GKN1, GLA, GLB1, GLO1, GLRX, GLRX5, GLT8D2, GM2A, GMFG, GMPR, GMPR2, GNAS, GNE, GNLY, GNPDA1, GNPDA2, GOLGA3, GOLM2, GOT1, GP1BA, GP1BB, GP2, GP5, GP6, GPA33, GPC1, GPC5, GPHA2, GPI, GPIHBP1, GPNMB, GPR15LG, GPR37, GPRC5C, GRHPR, GRIK2, GRK5, GRN, GRP, GRPEL1, GSAP, GSN, GSR, GSTA1, GSTA3, GSTM4, GSTP1, GSTT2B, GTF2IRD1, GTPBP2, GUCA2A, GUSB, GYS1, GZMA, GZMB, GZMH, H2AP, HADH, HAGH, HAO1, HAVCR1, HAVCR2, HBEGF, HBQ1, HBZ, HCLS1, HDDC2, HDGF, HDGFL2, HEBP1, HEG1, HEPACAM2, HEPH, HEXIM1, HGF, HGFAC, HHEX, HIP1R, HJV, HLA-A, HLA-DRA, HLA-E, HMBS, HMCN2, HMOX1, HMOX2, HNMT, HNRNPUL1, HPCAL1, HPGDS, HPSE, HRC, HRG, HS3ST3B1, HS6ST1, HS6ST2, HSBP1, HSD11B1, HSD17B14, HSDL2, HSP90B1, HSPA1A, HSPA2, HSPB1, HSPB6, HSPG2, HYAL1, HYOU1, ICA1, ICAM1, ICAM2, ICAM3, ICAM4, ICAM5, ICOSLG, IDI2, IDO1, IDS, IDUA, IFI30, IFIT3, IFNAR1, IFNGR1, IFNGR2, IFNL1, IFNLR1, IGDCC4, IGF1R, IGF2R, IGFBP2, IGFBP3, IGFBP6, IGFBP7, IGFBPL1, IGHMBP2, IGSF21, IGSF3, IGSF8, IGSF9, IKZF2, IL10, IL10RA, IL10RB, IL12B, IL12RB1, IL12RB2, IL13, IL13RA1, IL15, IL15RA, IL16, IL17C, IL17D, IL17F, IL17RA, IL17RB, IL18, IL18BP, IL18R1, IL18RAP, IL19, IL1A, IL1B, IL1R1, IL1R2, IL1RAP, IL1RN, IL20RB, IL22, IL22RA1, IL2RA, IL31RA, IL32, IL33R, IL34, IL36G, IL36R, IL3RA, IL4, IL4R, IL5RA, IL6, IL6R, IL6ST, IL7, IL7R, IMMT, IMPA1, INHBB, INHBC, INPP5D, INPP5J, INSL3, INSL4, INSL5, INSR, IQGAP2, ISLR2, ISM1, IST1, ITGA11, ITGA2, ITGA5, ITGA6, ITGAL, ITGAM, ITGAV, ITGB1, ITGB1BP2, ITGB2, ITGB5, ITGB6, ITGB7, ITGBL1, ITIH1, ITIH3, ITIH4, ITIH5, ITM2A, ITPA, ITPR1, ITPRIP, JAM2, JAM3, JCHAIN, KAZALD1, KAZN, KCTD5, KDM3A, KDR, KEL, KHK, KIAA0319, KIFBP, KIR2DL2, KIR2DL3, KIR2DS4, KIR3DL1, KIR3DL2, KIRREL2, KIT, KITLG, KLB, KLHL41, KLK1, KLK10, KLK11, KLK12, KLK13, KLK14, KLK15, KLK3, KLK4, KLK6, KLK7, KLK8, KLKB1, KLRB1, KLRD1, KLRF1, KLRK1, KRT18, KRT19, KRT5, KYAT1, KYNU, L1CAM, L3HYPDH, LACRT, LACTB2, LAG3, LAIR1, LAIR2, LAMA4, LAMB1, LAMP1, LAMP2, LAMP3, LARP1, LAT, LATS1, LAYN, LBP, LBR, LCAT, LCN15, LCN2, LCP1, LDLR, LDLRAP1, LECT2, LEFTY2, LEPR, LGALS1, LGALS3, LGALS3BP, LGALS4, LGALS8, LGALS9, LGMN, LHPP, LIFR, LILRA2, LILRA3, LILRA4, LILRA5, LILRA6, LILRB1, LILRB2, LILRB4, LILRB5, LIPF, LMNB1, LMNB2, LMOD1, LONP1, LPA, LPCAT2, LPL, LPO, LRCH4, LRG1, LRIG1, LRIG3, LRP1, LRP11, LRPAP1, LRRC25, LRRC37A2, LRRC38, LRRC59, LRRN1, LRTM2, LSM8, LSP1, LTA, LTA4H, LTB, LTBP2, LTBP3, LTBR, LUZP2, LXN, LY6D, LY75, LY9, LY96, LYPD3, LYPD8, LYVE1, LYZL2, LZTFL1, M6PR, MAD1L1, MAGED1, MAMDC2, MAMDC4, MAN1A2, MAN2B2, MANEAL, MANF, MANSC1, MANSC4, MAP2, MAP2K1, MAP4K5, MAPK9, MAPKAPK2, MAPRE3, MARCO, MASP1, MATN2, MATN3, MAX, MB, MBL2, MCAM, MCEE, MCEMP1, MCFD2, MCTS1, MDGA1, MDK, MECR, MEGF10, MEGF11, MEGF9, MELTF, MEP1A, MEP1B, MEPE, MERTK, MESD, MET, METAP2, MFAP4, MFAP5, MFGE8, MGLL, MGMT, MIA, MIF, MILR1, MINDY1, MITD1, MLN, MME, MMP1, MMP10, MMP12, MMP13, MMP15, MMP3, MMP7, MMP8, MMP9, MMUT, MOCS2, MOG, MPI, MPIG6B, MPO, MRC1, MRI1, MRPL58, MSLN, MSMB, MSR1, MSRA, MST1, MSTN, MTDH, MTHFD2, MTHFSD, MTIF3, MTSS2, MTUS1, MUC13, MUC16, MUC2, MXRA8, MYBPC1, MYDGF, MYH9, MYL11, MYL3, MYO9B, MYOC, MYOM2, MYOM3, MZB1, NAA80, NAAA, NADK, NAGA, NAGK, NAGPA, NAP1L4, NAPRT, NBL1, NCAM1, NCAM2, NCAN, NCF2, NCR1, NCR3LG1, NCS1, NECTIN1, NECTIN2, NECTIN4, NEDD4L, NEDD9, NELL1, NELL2, NENF, NFASC, NFATC1, NFATC3, NFE2, NFKB1, NFKBIE, NGRN, NHERF1, NHERF2, NHLRC3, NID1, NID2, NINJ1, NIT1, NIT2, NME3, NMI, NMNAT1, NOMO1, NOS1, NOS2, NOS3, NOTCH1, NOTCH2, NOTCH3, NPC2, NPDC1, NPHS1, NPL, NPPB, NPPC, NPTX1, NPTX2, NPTXR, NPY, NRCAM, NRGN, NRP1, NRP2, NRXN3, NSFL1C, NT5C, NT5C1A, NT5C3A, NT5E, NTF3, NTRK2, NTRK3, NUB1, NUBP1, NUCB2, NUDT16, NUDT2, NUMB, NXPH3, OBP2B, OCLN, ODAM, OGA, OGFR, OGN, OLFM4, OLR1, OMD, OMG, OMP, OPLAH, OPTC, ORM1, OSCAR, OSM, OSMR, OSTN, OXT, P4HB, PACS2, PADI2, PADI4, PAEP, PAFAH1B3, PAG1, PALM, PALM2AKAP2, PAM, PAMR1, PAPPA, PARK7, PARP1, PAXX, PBLD, PBXIP1, PCARE, PCBD1, PCBP2, PCDH1, PCDH12, PCDH17, PCDH7, PCDH9, PCDHB15, PCOLCE, PCSK7, PCSK9, PCYT2, PDCD1, PDCD1LG2, PDCD5, PDCD6, PDE5A, PDGFA, PDGFB, PDGFC, PDGFRA, PDGFRB, PDIA4, PDIA5, PDLIM5, PDLIM7, PDZD2, PDZK1, PEAR1, PECAM1, PECR, PENK, PEPD, PER3, PF4, PFKFB2, PGA4, PGD, PGF, PGLYRP1, PGLYRP2, PGLYRP4, PGR, PHACTR2, PHLDB1, PHOSPHO1, PHYKPL, PI16, PI3, PIBF1, PIGR, PIK3AP1, PIK3IP1, PILRA, PILRB, PINLYP, PKD1, PKD2, PKLR, PKN3, PLA2G10, PLA2G15, PLA2G1B, PLA2G2A, PLA2G7, PLAU, PLAUR, PLB1, PLCB2, PLG, PLIN3, PLPBP, PLSCR3, PLTP, PLXDC1, PLXDC2, PLXNA4, PLXNB2, PLXNB3, PM20D1, PMM2, PNLIP, PNLIPRP1, PNLIPRP2, PNMA1, PODXL, PODXL2, POF1B, POMC, PON1, PON2, PON3, POSTN, PPBP, PPCDC, PPM1B, PPP1R12A, PPP1R14A, PPP1R14D, PPP2R5A, PPP3R1, PPY, PRAP1, PRCP, PRDX1, PRDX2, PRDX5, PRDX6, PRELP, PRG2, PRG3, PRKAB1, PRKAR1A, PRKG1, PRKRA, PRL, PRND, PROC, PROCR, PROK1, PROS1, PRR4, PRRT3, PRSS2, PRSS22, PRSS27, PRSS53, PRSS8, PRTFDC1, PRTG, PRTN3, PRUNE2, PSAP, PSAPL1, PSCA, PSG1, PSIP1, PSMD9, PSME1, PSME2, PSMG3, PSMG4, PSPN, PSRC1, PSTPIP2, PTGDS, PTGES2, PTGR1, PTH, PTH1R, PTN, PTP4A3, PTPN1, PTPN6, PTPRB, PTPRC, PTPRF, PTPRH, PTPRK, PTPRM, PTPRN2, PTPRS, PTPRZ1, PTRHD1, PTS, PTX3, PVALB, PVR, PXDNL, PXN, PYDC1, PYY, PZP, QDPR, QPCT, QSOX1, RAB27B, RAB2B, RAB44, RAB6A, RABEP1, RABEPK, RABGAP1L, RALB, RALY, RAP1A, RARRES1, RARRES2, RBKS, RBM17, RBP1, RBP2, RBP5, RBP7, RBPMS, RBPMS2, RECK, REEP4, REG1A, REG1B, REG3A, REG3G, REG4, RELB, RELT, REN, RET, RETN, RGCC, RGMA, RGMB, RGS8, RHOC, RIDA, RIGI, RILP, RILPL2, RIPK4, RLN2, RNASE1, RNASE10, RNASE3, RNASE4, RNASE6, RNASEH2A, RNASET2, RNF149, RNF43, RNF5, ROBO1, ROBO2, ROBO4, ROR1, RP2, RPA2, RRM2B, RSPO1, RSPO3, RTBDN, RTN4IP1, RTN4R, RUVBL1, RWDD1, S100A11, S100A12, S100A13, S100A14, S100A16, S100A4, S100G, S100P, SAA4, SAMD9L, SAT2, SAXO6, SBSN, SCAMP3, SCARA5, SCARB2, SCARF1, SCARF2, SCG2, SCG3, SCGB1A1, SCGB2A2, SCGB3A1, SCGB3A2, SCGN, SCLY, SCN4B, SCPEP1, SCRG1, SCRN1, SCT, SDC1, SDC4, SDCCAG8, SDHB, SDK2, SEC31A, SEL1L, SELE, SELENOP, SELL, SELP, SELPLG, SEMA3F, SEMA3G, SEMA4C, SEMA4D, SEMA6C, SEMA7A, SEPTIN3, SEPTIN7, SEPTIN8, SERPINA1, SERPINA11, SERPINA12, SERPINA3, SERPINA4, SERPINA5, SERPINA6, SERPINA7, SERPINA9, SERPINB1, SERPINB6, SERPINB8, SERPINB9, SERPINC1, SERPIND1, SERPINE1, SERPINE2, SERPINF1, SERPINF2, SERPING1, SERPINH1, SERPINI1, SERPINI2, SESTD1, SETMAR, SEZ6L, SEZ6L2, SFRP1, SFRP4, SFTPA1, SFTPA2, SFTPD, SGSH, SH2B3, SH2D1A, SH3BGRL2, SH3BP1, SH3GLB2, SHBG, SHD, SHISA5, SHMT1, SHPK, SIAE, SIGLEC1, SIGLEC10, SIGLEC5, SIGLEC6, SIGLEC7, SIGLEC8, SIGLEC9, SIL1, SIRPA, SIRPB1, SIRT1, SIRT2, SIT1, SKAP1, SLAMF1, SLAMF6, SLAMF7, SLAMF8, SLC16A1, SLC27A4, SLC39A14, SLC39A5, SLC4A1, SLC51B, SLITRK1, SLITRK2, SLITRK6, SLURP1, SMAD2, SMAD3, SMAD5, SMNDC1, SMOC1, SMOC2, SMPD1, SMPD3, SMPDL3A, SNAP23, SNAP25, SNAP29, SNCG, SNED1, SNRPB2, SNX15, SNX18, SNX2, SNX5, SNX9, SOD1, SOD2, SOD3, SORCS2, SORD, SORT1, SOST, SPAG1, SPARC, SPARCL1, SPESP1, SPINK1, SPINK2, SPINK4, SPINK5, SPINK6, SPINK8, SPINT1, SPINT2, SPINT3, SPOCK1, SPON1, SPON2, SPP1, SPRR3, SPRY2, SPTLC1, SRP14, SRPK2, SRPX, SSC4D, SSC5D, SSNA1, ST3GAL1, ST6GAL1, STAB2, STAT2, STAT5B, STC1, STIP1, STK4, STX3, STX6, STX7, STX8, STXBP1, SUGP1, SULT1A1, SULT2A1, SUMF1, SUMF2, SUOX, SUSD1, SUSD2, SUSD4, SUSD5, SV2A, SWAP70, SYAP1, SYTL4, TACC3, TACSTD2, TAFA5, TALDO1, TAX1BP1, TBC1D17, TBC1D23, TBCA, TBCC, TBL1X, TCL1A, TCN1, TCN2, TCTN3, TDP1, TDRKH, TEF, TEK, TEX101, TF, TFF1, TFF2, TFF3, TFPI, TFPI2, TFRC, TG, TGFA, TGFB1, TGFB2, TGFBI, TGFBR2, TGFBR3, TGM2, TGOLN2, THAP12, THBD, THBS2, THBS4, THOP1, THPO, THSD1, THTPA, THY1, TIA1, TIE1, TIGAR, TIGIT, TIMD4, TIMM10, TIMP1, TIMP2, TIMP3, TIMP4, TINAGL1, TK1, TLR1, TLR3, TLR4, TMED8, TMEM106A, TMEM132A, TMEM25, TMPRSS11D, TMPRSS15, TMPRSS5, TMSB10, TNC, TNF, TNFAIP2, TNFAIP8, TNFRSF10A, TNFRSF10B, TNFRSF10C, TNFRSF11A, TNFRSF11B, TNFRSF12A, TNFRSF13B, TNFRSF13C, TNFRSF14, TNFRSF17, TNFRSF19, TNFRSF1A, TNFRSF1B, TNFRSF21, TNFRSF4, TNFRSF6B, TNFRSF8, TNFRSF9, TNFSF10, TNFSF11, TNFSF12, TNFSF13, TNFSF13B, TNFSF14, TNFSF8, TNIP1, TNN, TNR, TNXB, TOP1, TOP2B, TOR1AIP1, TP53BP1, TP53I3, TP53INP1, TPD52L2, TPK1, TPMT, TPP1, TPSAB1, TPSD1, TRAF3, TRAF3IP2, TRDMT1, TREH, TREM2, TREML1, TREML2, TRIAP1, TRIM24, TRIM25, TRIM40, TRIM5, TRIM58, TSC1, TSHB, TSPAN1, TSPAN8, TSPYL1, TST, TTF2, TTR, TXLNA, TXN, TXNDC15, TXNDC5, TXNL1, TXNRD1, TYMP, TYRO3, TYRP1, UBE2L6, UFD1, ULBP2, UMOD, UNC79, UPB1, UROD, UROS, USP47, USP8, UXS1, VAMP5, VAMP8, VASH1, VASN, VAT1, VCAM1, VCAN, VEGFA, VEGFB, VEGFC, VEGFD, VIT, VMO1, VNN1, VNN2, VPS28, VPS37A, VSIG10, VSIG10L, VSIG2, VSIG4, VSIR, VSNL1, VSTM1, VSTM2L, VWA1, VWC2, VWC2L, VWF, WARS1, WAS, WASF1, WASF3, WASHC3, WASL, WFDC1, WFDC12, WFDC2, WFIKKN1, WFIKKN2, WIF1, WNT9A, WWP2, XCL1, XG, XIAP, XPNPEP2, YAP1, YES1, YOD1, YTHDF3, ZBP1, ZBTB16, ZFYVE19, ZNRD2, ZNRF4, ZP3
